Paper: PMC4440543
Gene lists read by software from the paper's tables and supplementary files (Rummagene). Names were converted to human gene symbols, whatever the organism studied; row order is not kept.

Column: v1.xml-Table_12-3-Gene
Genes (17): ABO ADAMTS7 ANKS1A CXCL12 HHIPL1 LDLR LPA MIA3 MRAS MRPS6 PCSK9 PHACTR1 PLPP3 SORT1 TCF21 WDR12 ZC3HC1
